Paper: PMC2696466
Gene lists read by software from the paper's tables and supplementary files (Rummagene). Names were converted to human gene symbols, whatever the organism studied; row order is not kept.

Column: 1471-2407-9-135.nxml--Protein_kinase
Caption: service (Millipore, Dundee, UK) was performed. Among 48 kinases tested in the presence of **1**  Specificity spectrum of hemateinAblCDK1CDK2CDK3CDK5CDK7CHK1CK1CK2cKitc-RAFcSRCDRAK1DYRK2EGFRFlt1Flt3GCKGSK3βHIPK1HIPK2HIPK3KDRLck
Genes (14): CDK1, CDK2, CDK3, CDK5, CDK7, CHEK1, DYRK2, EGFR, GCK, HIPK1, HIPK2, HIPK3, KDR, STK17A
